Paper: PMC4828297
Gene lists read by software from the paper's tables and supplementary files (Rummagene). Names were converted to human gene symbols, whatever the organism studied; row order is not kept.

Column: v1.xml-Table_1-Gene
Genes (9): DGAT2, SCD, FAS, TNFRSF1A, CD36, CCL2, HPRT1, DGAT1, TLR4
